Paper: PMC5609709
Gene lists read by software from the paper's tables and supplementary files (Rummagene). Names were converted to human gene symbols, whatever the organism studied; row order is not kept.

Column: v1.xml-Table_1-Nearest_gene
Genes (12): GNPDA2 KCTD15 MC4R BDNF TMEM18 NEGR1 ETV5 SH2B1 FTO PNPLA3 SEC16B MTCH2
